Paper: PMC8528160
Source: Rummagene, which extracts columns of genes from supplementary tables. Genes are given as human symbols even where the study used another organism, and not in the table's order.

Column: Table_1.DOCX-0-Gene_Name
Caption: Primer sequences used for two lncRNAs, seven miRNAs and 23 mRNAs were listed in **Supplementary Table 1**  Click here for additional data file
Genes (24): ADAMTS4, ADAMTS9, AQP3, C1orf105, C6, COL14A1, DDX3Y, GAPDH, HMGCS2, IL33R, LAPTM5, LPCAT3, LRRC17, LTBP2, MATN2, MME, OGN, PLIN2, PTX3, SCUBE2, SHISA3, STAT3, USP9Y, VSIG4

Column: Table_1.DOCX-3-Unnamed_0
Caption: Primer sequences used for two lncRNAs, seven miRNAs and 23 mRNAs were listed in **Supplementary Table 1**  Click here for additional data file
Genes (26): ASPN, C6, COL14A1, DSC1, ECM2, FNDC1, FREM1, FRZB, HAPLN1, HBA1, HBA2, HBB, IFI44L, LUM, MME, MNS1, MXRA5, NPPA, NRK, OGN, PDE5A, PHLDA1, PTN, SFRP1, SMOC2, USP9Y

Column: Table_1.DOCX-3-Unnamed_3
Caption: Primer sequences used for two lncRNAs, seven miRNAs and 23 mRNAs were listed in **Supplementary Table 1**  Click here for additional data file
Genes (29): ADAMTS4, ADAMTS9, ANKRD2, ANPEP, AOX1, AREG, C1QTNF1, CD163, CYP4B1, FCER1G, FCN3, FKBP5, HMGCS2, IL33R, LYVE1, MGST1, MYH6, MYOT, PI15, PLA2G2A, RNASE2, S100A8, SERPINA3, SERPINE1, SGPP2, SLCO4A1, TMT1B, TUBA3D, VSIG4

Column: Table_1.DOCX-4-mRNA
Caption: Primer sequences used for two lncRNAs, seven miRNAs and 23 mRNAs were listed in **Supplementary Table 1**  Click here for additional data file
Genes (65): ABCG2, ADAMTS4, ADAMTS9, AQP3, AQP4, ARRDC4, ATRNL1, BTN3A1, C1QC, C1orf105, C6, CHL1, COL14A1, CPM, CRISPLD2, CTSC, CXCL14, DDX3Y, ECM2, EDIL3, EDNRB, F13A1, FCN3, FMO4, GATM, GPR4, HMGCS2, HOPX, IFI30, IL18R1, IL33R, LAPTM5, LPCAT3, LRRC10, LRRC17, LTBP2, MAPK10, MATN2, MME, MRC1, NID1, NRK, OGN, P2RX5, PI15, PLIN2, POSTN, PTX3, RASL11B, RNASE2, SAMD12, SCUBE2, SEMA4B, SERPINB8, SHISA3, SLC36A4, SLC7A1, SNCA, ST6GALNAC3, STAT3, TENT5B, THBS1, TMT1B, USP9Y, VSIG4

Column: Table_1.DOCX-5-mRNA
Caption: Primer sequences used for two lncRNAs, seven miRNAs and 23 mRNAs were listed in **Supplementary Table 1**  Click here for additional data file
Genes (7): ADAMTS4, AQP3, C1orf105, LPCAT3, PLIN2, SHISA3, STAT3
